Paper: PMC2881111
Source: Rummagene, which extracts columns of genes from supplementary tables. Genes are given as human symbols even where the study used another organism, and not in the table's order.

Column: 1755-8794-3-18-S1.DOCX-0-Gene
Caption: Primer BLAST and tested with AmplifX software. Primer sequences are shown in Additional File **1**  Additional file 1Figures S1-S3 and Tables S1-S4 in a word file  Click here for file
Genes (5): CAV1, CD14, HLA-DRA, LYZ, VWF

Column: 1755-8794-3-18.nxml--Symbol
Caption: analysis using Illumina WG-6 v3.0 expression beadchips to assay more than 48000 transcripts, including **2**  Identification of differentially expressed transcripts between PB.OECs and eEPCs: Top 20 transcripts higher in OECsCAV1EFEMP1PLOD2CLDN11FHL2CTGFGNG11BGNCDH5TM4SF1MMP1S100A16CYR61CLDN5CLEC14ADKK1PDLIM1ESM1SOX18LAMA5
Genes (20): BGN, CAV1, CCN1, CCN2, CDH5, CLDN11, CLDN5, CLEC14A, DKK1, EFEMP1, ESM1, FHL2, GNG11, LAMA5, MMP1, PDLIM1, PLOD2, S100A16, SOX18, TM4SF1
